Paper: PMC7498599 (part 24 of 24)
Source: Rummagene, which extracts columns of genes from supplementary tables. Genes are given as human symbols even where the study used another organism, and not in the table's order.

Column: 41467_2020_18508_MOESM11_ESM.xlsx-ICM_JUN-Unnamed_3
Caption: they translocate into the nucleus at the early 1-cell stage in mice39 and the 4-to-**8**  Supplementary Data 8
Genes (2018): AAMP, AASDH, ABCB1, ABCB11, ABCB6, ABCB8, ABCC4, ABCC5, ABCF2, ABCG2, ABHD11, ABHD16A, ABHD17B, ABHD18, ABHD4, ABITRAM, ABT1, ACACA, ACAD9, ACBD4, ACD, ACER2, ACKR2, ACOT12, ACOT7, ACOX2, ACP2, ACP3, ACTA2, ACTRT3, ACVRL1, ADA, ADAM30, ADAM8, ADAMTS12, ADAMTS19, ADAMTS2, ADAMTS3, ADAP2, ADAT1, ADCY7, ADGRA2, ADGRD1, ADGRE5, ADO, ADRA1B, ADTRP, AEBP2, AFF4, AFG3L2, AGAP3, AGO2, AGTR1, AHCYL2, AHNAK, AIF1, AIMP1, AKAP12, AKT1S1, AKT2, AKT3, ALDOB, ALKBH5, ALS2, ALX1, AMD1, AMDHD2, AMER2, AMN, ANGPT1, ANKRA2, ANKRD1, ANKRD13B, ANKRD13C, ANKRD33, ANKRD44, ANKS1A, ANO10, ANO4, ANXA3, ANXA4, ANXA6, AOAH, AP1AR, AP1S1, AP1S3, AP5B1, APBB3, APC2, APEX1, API5, APOBEC1, APOL1, APOL2, APOL3, APOL4, APOLD1, APP, APTX, ARAP1, ARAP2, ARFGAP2, ARFGEF3, ARGLU1, ARHGAP11A, ARHGAP11B, ARHGAP22, ARHGAP24, ARHGAP28, ARHGEF3, ARHGEF38, ARHGEF4, ARHGEF40, ARHGEF7, ARHGEF9, ARIH1, ARIH2, ARL14EP, ARL14EPL, ARL4D, ARL5B, ARPC5L, ARRB2, ARRDC4, ARSL, ASAH1, ASNS, ATAD3A, ATF1, ATF3, ATF6, ATF7IP2, ATG16L1, ATG2B, ATG4B, ATG4D, ATG5, ATG7, ATG9B, ATIC, ATP13A1, ATP13A3, ATP1B2, ATP2C2, ATP5F1D, ATP5ME, ATP5MF, ATP5MK, ATP6V0A1, ATP6V0B, ATP6V1C2, ATP6V1E2, ATP9B, ATRIP, ATXN1L, ATXN7, AXDND1, B3GAT3, BACH1, BAIAP2L1, BANF2, BAP1, BARX1, BAZ1A, BBLN, BBS2, BCAR3, BCAS2, BCCIP, BCHE, BCL2L11, BCL3, BCL7A, BDKRB1, BECN1, BEND5, BEND6, BEST1, BEX5, BHLHE40, BHLHE41, BIRC2, BKGD, BLCAP, BLMH, BLOC1S2, BMP2K, BNC2, BOC, BPNT1, BRAF, BRD2, BRMS1, BSCL2, BSDC1, BTBD10, BTBD19, BTBD8, BTG1, BTRC, BUB1B, BUB1B-PAK6, C10orf90, C11orf71, C11orf86, C11orf87, C17orf67, C19orf53, C1GALT1, C1QL2, C1orf105, C1orf35, C1orf52, C1orf74, C4orf33, C6orf120, C6orf141, C8orf48, C9orf72, C9orf85, CA14, CA2, CACNA2D3, CACNB3, CALHM3, CALM2, CAMSAP1, CAPN11, CAPN2, CARD10, CARD14, CARD18, CASP2, CASTOR2, CAVIN3, CBLB, CCDC13, CCDC146, CCDC15, CCDC150, CCDC157, CCDC167, CCDC198, CCDC27, CCDC28A, CCDC3, CCDC33, CCIN, CCNA2, CCNE2, CCNJL, CCT3, CCT4, CCT6B, CD151, CD46, CD55, CD99L2, CDADC1, CDC23, CDC42EP4, CDH8, CDK11A, CDK11B, CDK13, CDK15, CDK5, CDKN1A, CDNF, CDPF1, CDR2L, CEACAM4, CENPK, CENPN, CENPW, CEP120, CEP15, CEP44, CEP55, CEP78, CES1, CFAP45, CFAP54, CFAP68, CFTR, CHAC1, CHAF1A, CHCHD2, CHMP4B, CHMP7, CHP1, CHP2, CHPF, CHRNA9, CHSY3, CIBAR1, CIDEB, CILP2, CIMIP2B, CIMIP5, CIP2A, CIPC, CISH, CLASP2, CLBA1, CLDN4, CLIC4, CLK4, CLMP, CLN5, CLPB, CLTB, CLTC, CLU, CMC2, CMIP, CMKLR2, CMSS1, CMTR1, CNDP1, CNNM4, CNOT1, CNOT6, CNOT7, CNOT8, CNOT9, CNTROB, COMMD4, COPS8, COQ10B, COQ2, COQ7, COX14, COX17, COX18, COX6B1, COX8A, CPA6, CPEB2, CPNE1, CPPED1, CPQ, CRABP2, CRB3, CREB1, CREB5, CREBBP, CREBZF, CRIPTO, CRISP2, CRKL, CRLF3, CRY2, CRYBA1, CSAD, CSNK1D, CSNK1E, CSNK1G2, CSTF2T, CSTF3, CTBP2, CTBS, CTNNBIP1, CTNND1, CTTNBP2NL, CTXN2, CUL1, CUX2, CXADR, CXCL14, CXCL16, CXCR3, CYB5D2, CYB5R4, CYP17A1, CYP24A1, CYP4B1, CYRIA, CYS1, DAAM1, DBF4B, DCAF1, DCAF11, DCP1A, DCP1B, DCPH1, DCTN3, DDA1, DDC, DDIAS, DDX10, DDX18, DDX19A, DDX19B, DDX28, DDX49, DDX51, DDX59, DEF8, DEFB103A, DEFB103B, DEGS2, DENND2C, DENND3, DENND5A, DENND6A, DEPDC5, DES, DHDDS, DHRS11, DHRS12, DHRS4, DHRS4L2, DHX40, DHX9, DIMT1, DISP1, DKKL1, DLC1, DLEU7, DLG2, DLX6, DMKN, DNAH7, DNAI1, DNAJB1, DNAJB12, DNAJB2, DNAJB5, DNAJB6, DNAJB9, DNAJC1, DNAJC13, DNAJC15, DNAJC6, DNMT1, DNMT3B, DNTTIP1, DOCK3, DOCK7, DPEP3, DPP3, DPP6, DPPA2, DPYSL5, DRC3, DSCAML1, DSG2, DSG3, DTX3L, DUS2, DUSP1, DUSP10, DUSP11, DUSP16, DYNC1LI2, DYNLRB1, DYNLT4, DYRK3, DYTN, E2F3, EBF1, EBF4, EBP, ECH1, ECI2, ECT2, EDEM1, EDN1, EDN3, EEA1, EEF1AKMT3, EEF2, EFCAB14, EFCAB5, EFL1, EFNA1, EHF, EHMT1, EI24, EID2, EIF2B1, EIF3E, EIF3J, EIF4A3, EIF4E, EIF4EBP2, EIF6, EIPR1, ELMO1, ELOVL5, ELOVL7, ELP1, ELP2, EMC10, EMC3, EMC7, EMG1, EMILIN1, EML3, EMSY, ENAH, ENDOG, ENKUR, ENO2, ENO3, ENOSF1, ENPP5, ENSA, ENTPD4, ENTREP2, EPAS1, EPC1, EPN1, EPOP, EPRS1, ERC1, ERC2, ERCC5, ERCC6, EREG, ERF, ERICH1, ERICH5, ESS2, ESYT1, ESYT2, ESYT3, ETS1, EVA1C, EVC, EVI5, EXO1, EXO5, EXOG, EXOSC3, EXOSC7, EXT1, EZR, F2RL1, F8A1, F8A2, F8A3, FABP3, FADS6, FAM131A, FAM13B, FAM167A, FAM170A, FAM185A, FAM193A, FAM216B, FAM221A, FAM229A, FAM234A, FAM241B, FAM53C, FANCA, FANCD2, FAS, FASTKD5, FAT1, FAXC, FBL, FBN2, FBXO22, FBXO30, FBXO34, FBXO45, FBXO8, FBXW9, FCHSD1, FDXACB1, FDXR, FERMT3, FERRY3, FGF22, FGF4, FHIP1A, FHIP1B, FIBIN, FIG4, FKBP10, FKBP11, FKBP15, FKBPL, FLI1, FLII, FMC1, FMN1, FN1, FN3KRP, FNBP4, FNDC11, FNIP1, FOSL1, FOXA1, FOXD3, FOXN3, FOXO3, FRAT2, FRK, FRMPD2, FRRS1, FSCN1, FSD1L, FSTL5, FTMT, FXR1, FXYD7, FYTTD1, FZR1, G3BP1, G3BP2, GABARAPL1, GABPB1, GABRA4, GALNT2, GAMT, GAN, GARIN5A, GATAD2A, GBA1, GBE1, GCFC2, GCK, GCLM, GCNT1, GCOM1, GDAP2, GEMIN6, GFPT2, GFRA1, GIT1, GIT2, GJA4, GJB2, GJB3, GK, GK3, GLA, GLB1L, GLE1, GLUD1, GLUD2, GLYCTK, GNA13, GNA15, GNB4, GNG4, GNL2, GNPDA1, GNPNAT1, GNRHR, GOLGA3, GOLGA7B, GON4L, GORASP1, GOT1, GOT2, GPA33, GPAM, GPATCH2L, GPIHBP1, GPR137B, GPR153, GPR157, GPR158, GPR3, GPR39, GPR6, GPX1, GRHL2, GRHL3, GRHPR, GRP, GRPEL2, GSK3A, GSKIP, GSPT1, GSTCD, GSTM4, GSTO2, GTF2E2, GTF2H1, GTF2H2, GTF2H2C, GTF2H3, GTPBP10, GTPBP2, GTSF1L, GUK1, H1-4, H2AC7, H2BC12, H2BC5, H4C3, H4C9, HADH, HADHA, HADHB, HAUS2, HAUS4, HAUS5, HAVCR1, HCFC1, HCK, HCRTR1, HCST, HDAC7, HECA, HERPUD1, HERPUD2, HEY2, HGD, HIC1, HIF1AN, HINT3, HIPK1, HIPK2, HIRIP3, HK1, HLF, HMMR, HMOX2, HMX3, HNRNPH2, HNRNPR, HOATZ, HOMER1, HOOK2, HOXB9, HOXC10, HOXD11, HPGD, HRG, HS3ST3A1, HSD11B1L, HSD3B7, HSF2BP, HSP90AA1, HSP90AB1, HSPA5, HSPB1, HSPBAP1, HTR1A, HTR1D, HYPK, IARS2, ICE2, ID1, IFI27L2, IFIT2, IFIT5, IFNL2, IFNL3, IFRD1, IFT43, IFT70A, IGF2R, IGFALS, IGSF9B, IKBKE, IL12A, IL15RA, IL1A, IL31RA, IL4, IL6, IL6R, ILRUN, INA, ING1, ING3, INO80E, INPP1, INPP4A, INSM2, INSYN2A, INTS12, IPCEF1, IPO5, IPPK, IQANK1, IQCC, IQGAP1, IRAK1, IRF2BP2, IRS2, ISCA1, ISCU, ISG20, ISG20L2, IST1, ITGB8, ITPRIP, ITPRIPL1, JAGN1, JUN, JUND, KAT2B, KAT5, KAT6A, KAT7, KATNIP, KBTBD4, KCNA5, KCNK1, KCNK5, KCTD20, KCTD8, KEAP1, KIAA0408, KIAA0513, KIAA1143, KIAA1217, KIAA1671, KIF11, KIF12, KIF13B, KIF15, KIF7, KIF9, KIFC3, KL, KLC4, KLF13, KLF4, KLF6, KLHL12, KLHL15, KLHL18, KLHL20, KLHL27, KLHL3, KLHL32, KLHL7, KNL1, KNSTRN, KRI1, KRT5, KRT80, KXD1, KYNU, LAMB1, LAMC1, LAMC2, LAMTOR2, LARS1, LASP1, LCN1, LEMD2, LENG1, LENG8, LEPROTL1, LETM2, LGALS3BP, LGALS9, LGALS9B, LGALS9C, LGI2, LHX2, LHX8, LIAS, LIMA1, LIN28A, LIPA, LITAF, LLPH, LMBR1L, LMBRD1, LMO4, LMO7, LMTK2, LMTK3, LNX2, LOXL4, LPAR1, LPAR2, LPIN2, LPO, LPP, LRCH2, LRRC10, LRRC14, LRRC4, LRRC57, LRRC58, LRRC8A, LRRC8E, LRTOMT, LSM12, LSM14A, LUC7L, LUZP1, LVRN, LXN, LY6G6F, LY6G6F-LY6G6D, LYAR, LYPD3, LYSET, LYSMD3, LZTS3, MAD2L1, MADD, MAFF, MAFG, MAGEF1, MAGEL2, MAGOHB, MAGT1, MAP1B, MAP1S, MAP3K6, MAP3K7, MAP4K3, MAP4K5, MAP9, MAPK13, MAPK15, MAPKAPK5, MAPRE2, MAPT, MARCHF11, MARCHF6, MARCHF7, MARK1, MARK3, MARVELD2, MARVELD3, MASTL, MAU2, MBIP, MCAT, MCCD1, MCM10, MCM2, MCOLN1, MDFI, MDM4, ME1, MECR, MED27, MEDAG, MEFV, MELTF, MEPCE, MET, METTL1, METTL21A, METTL21C, METTL25B, METTL5, METTL6, MFF, MFHAS1, MFN2, MFSD11, MGAT4D, MGME1, MIB2, MICALL1, MICOS13, MIEF2, MIF, MIMS1, MIMS2, MIS18BP1, MLF2, MMP11, MMP13, MMP7, MNT, MOB2, MOCOS, MORC2, MORN3, MOV10, MPHOSPH8, MPP7, MROH7, MRPL19, MRPL49, MRPL55, MRPS17, MRRF, MRTFB, MSI2, MSLN, MSMO1, MT4, MTFR2, MTMR11, MTMR6, MTR, MTRES1, MUC16, MUC20, MYBPC2, MYH10, MYL6, MYL6B, MYL9, MYO10, MYO1C, MYO1D, MYOCD, MYOF, MYZAP, MZT2A, MZT2B, N4BP2L1, NAA40, NABP1, NAGA, NALF1, NAP1L4, NAPEPLD, NAPG, NARS1, NARS2, NBAS, NCAPD3, NCKAP5, NCOA2, NCS1, NDRG1, NDST1, NDST4, NDUFA7, NDUFS3, NDUFS7, NECAB2, NECAP2, NECTIN1, NEDD1, NEDD4L, NEDD9, NEGR1, NELFA, NELFB, NET1, NFE2L2, NFKB2, NFKBID, NFKBIE, NFU1, NFYC, NGEF, NGF, NHLRC2, NHSL1, NIM1K, NIPSNAP3A, NKAIN1, NLRP8, NME6, NOAZFP, NOB1, NOC3L, NOC4L, NOP58, NPC1, NPHP1, NPHS1, NPPA, NPPC, NPTX1, NPY, NQO1, NR4A3, NRBF2, NRDC, NREP, NRIP3, NRROS, NSMCE3, NUBP1, NUDCD2, NUP107, NUP133, NUP153, NUP160, NUP210L, NUP88, NUP98, NUPR2, NXT2, OAZ2, OCIAD1, OCIAD2, OCRL, ODC1, ODF2L, OGDH, OR1L3, OR4X2, OR52W1, ORC5, ORMDL3, OSBPL6, OSER1, OSGEP, OSMR, OXSR1, P2RX4, P3H4, P4HA2, PACRGL, PACSIN2, PADI2, PADI4, PAICS, PAIP1, PAK1, PAK1IP1, PAK2, PAK6, PAM, PANK3, PAPOLA, PAQR3, PARD6A, PARK7, PARP1, PARP2, PARP8, PATL1, PATL2, PAXIP1, PCBD1, PCBP3, PCBP4, PCDH1, PCDH10, PCGF1, PCGF5, PCIF1, PCNP, PCSK1, PCYOX1, PCYT2, PDE12, PDE1B, PDE4A, PDE4DIP, PDE7B, PDGFD, PDGFRL, PDK3, PDLIM2, PDP1, PDZD8, PECAM1, PEF1, PELI2, PELO, PET100, PEX5, PFAS, PFKL, PFN1, PFN3, PGAM5, PGAP2, PGAP4, PGLS, PGS1, PHAF1, PHC3, PHF19, PHF20, PHF7, PHTF1, PHYHD1, PI4K2B, PID1, PIGA, PIK3R2, PIM2, PINLYP, PINX1, PIP4K2A, PIP5K1C, PIR, PITX1, PKDCC, PKHD1L1, PKIA, PKP3, PLAAT3, PLCD3, PLCE1, PLCG1, PLEC, PLEKHA2, PLEKHA7, PLEKHG2, PLEKHH1, PLEKHH2, PLEKHH3, PLEKHM2, PLOD2, PLPP7, PLRG1, PLSCR1, PLXNB2, PLXNC1, PMVK, PNISR, PNMA1, PNPLA4, POGK, POGLUT3, POGZ, POLQ, POLR1D, POLR1F, POLR1H, POLR2I, POLRMT, POMGNT1, POR, PPAN, PPAN-P2RY11, PPARGC1A, PPFIA3, PPFIBP1, PPFIBP2, PPIAL4A, PPIAL4C, PPIAL4D, PPIAL4E, PPIAL4F, PPIAL4G, PPIAL4H, PPM1D, PPP1CA, PPP1R14B, PPP1R15A, PPP1R15B, PPP1R36, PPP1R37, PPP1R3D, PPP1R9B, PPP2CA, PPP2R3A, PPP2R5B, PPP2R5C, PPP4C, PPP4R3A, PPT2, PPWD1, PQBP1, PRCP, PRDX1, PRICKLE1, PRKAR2A, PRKCQ, PRKCZ, PRLR, PRMT1, PROCR, PRP4K, PRPF31, PRPSAP1, PRR23A, PRR23B, PRR23C, PRR5, PRR7, PRRC2C, PRRT1, PRSS22, PSKH1, PSMA4, PSMB2, PSMB9, PSMC1, PSMD7, PSME3, PSME4, PSTK, PTDSS1, PTGES3, PTGR2, PTPN12, PTPN2, PTPRJ, PTPRK, PTPRM, PTPRN, PTPRS, PUM2, PUM3, PURB, PWP1, QKI, QPCT, QSER1, QTRT1, R3HCC1, RAB11FIP2, RAB15, RAB1A, RAB2A, RAB2B, RAB30, RAB39B, RAB3GAP2, RAB3IP, RABEP1, RABL2A, RABL2B, RAC1, RAD18, RAD50, RAD51AP1, RAET1G, RAET1L, RALA, RALB, RALGAPA1, RALGAPA2, RANBP17, RANBP2, RAPGEF3, RAPGEF5, RARB, RASSF4, RASSF5, RASSF7, RAVER1, RBBP7, RBFA, RBM12, RBM18, RBM4, RBM42, RBM4B, RBM7, RBPJ, RC3H1, RCAN1, RCAN2, RCC1, RCN1, RCSD1, REEP3, RELA, RELB, REM2, REPS1, RESP18, RETREG1, REXO5, RFC2, RGS17, RHBDD1, RHCE, RHD, RHOA, RHOF, RHOQ, RHPN2, RIC8B, RIMBP2, RIMOC1, RINT1, RIOX2, RIPK4, RIPOR2, RLF, RMDN3, RMND1, RMP64, RNASEH1, RNASEH2B, RNF138, RNF139, RNF144A, RNF146, RNF157, RNF166, RNF187, RNF20, RNF213, RNF227, RNF7, RNFT2, RNGTT, RNMT, RNPS1, ROCK2, RORA, RPAIN, RPE, RPEL1, RPL14, RPLP2, RPP14, RPP30, RPS18, RPS21, RPS28, RPS6KA6, RPS9, RPTOR, RRAGC, RRAS2, RREB1, RRM1, RRP1, RRP15, RRP1B, RSKR, RTCB, RTL6, RTN3, RTN4, RUBCN, RUNDC3A, RWDD1, RYR1, S100A12, S100A2, S100B, S1PR1, SACK1G, SACK1H, SACM1L, SAFB2, SAG, SAMD4B, SAP18, SAR1B, SARAF, SASH1, SATB2, SAXO1, SAXO2, SAYSD1, SCG2, SCGB1C1, SCGB1C2, SCO2, SCRN1, SCRT1, SCYL3, SDC4, SDE2, SDF2, SEC23B, SEL1L3, SELENOT, SEMA3D, SEMA4C, SEMA5A, SENP2, SENP7, SEPHS1, SEPTIN7, SERINC2, SERINC4, SERTAD1, SERTAD3, SERTM2, SETD5, SETD7, SF3B4, SFTPD, SGMS2, SH2B1, SH2B3, SH2D3C, SH3BGRL3, SH3BP2, SH3GL1, SH3KBP1, SH3RF2, SHC1, SHC3, SHISAL1, SHKBP1, SHLD2, SHTN1, SIAE, SIAH1, SIGLEC14, SIGLEC5, SIK1, SIK3, SIL1, SINHCAF, SIRT4, SKIC8, SKP1, SLAIN2, SLC10A3, SLC12A8, SLC17A5, SLC1A2, SLC1A3, SLC25A21, SLC25A33, SLC25A36, SLC25A39, SLC25A53, SLC26A1, SLC27A5, SLC29A3, SLC2A11, SLC30A5, SLC31A1, SLC35B1, SLC35E2B, SLC35F5, SLC37A4, SLC39A13, SLC39A6, SLC3A2, SLC41A2, SLC43A1, SLC44A4, SLC49A4, SLC4A2, SLC50A1, SLC5A7, SLC6A6, SLC6A8, SLC7A11, SLC7A4, SLC7A9, SLC9A9, SLCO4A1, SLCO6A1, SMAD1, SMARCA2, SMDT1, SMG6, SMIM20, SMIM7, SMIM8, SMNDC1, SMPD4, SMYD2, SNAP25, SNAPC5, SNCAIP, SNPH, SNRNP40, SNTB2, SNX10, SNX3, SNX30, SNX31, SNX5, SOAT2, SOCS4, SOCS5, SORBS2, SOS2, SOST, SOWAHB, SOX18, SOX4, SOX6, SP6, SPA17, SPACA1, SPAG9, SPARC, SPARCL1, SPATA18, SPATA2, SPATA24, SPATA6, SPATS2L, SPECC1L, SPG11, SPG7, SPIC, SPINK2, SPINT2, SPMIP3, SPNS1, SPOP, SPRED2, SPRING1, SPRYD7, SPTBN1, SPTBN4, SPTLC1, SRA1, SREBF2, SRI, SRMS, SRPK2, SRPX, SRPX2, SRRM5, SRSF11, SRSF2, SRSF6, SRSF7, SSNA1, SSTR1, SSU72, ST13, ST14, ST6GALNAC5, ST7, ST8SIA5, STAC, STAG2, STAMBPL1, STARD3NL, STIM1, STK10, STK16, STK38L, STK4, STK40, STMN4, STMND1, STOX2, STRAP, STRC, STX11, STX12, STX1A, STX4, SUB1, SUGP1, SUN2, SUN5, SUPT5H, SUPT6H, SUPV3L1, SUSD1, SUV39H2, SVOP, SYN1, SYNCRIP, SYNE3, SYNGR1, SYNJ1, SYNJ2, SYT11, SYT12, SYT14, SYT6, SZT2, TAC1, TACC2, TACSTD2, TAF10, TAF11, TAF11L10, TAF11L11, TAF11L12, TAF11L13, TAF11L14, TAF11L2, TAF11L3, TAF11L4, TAF11L5, TAF11L6, TAF11L7, TAF11L8, TAF11L9, TAF1D, TAF4, TAF4B, TAGLN3, TAL1, TANC1, TANK, TAP1, TAPT1, TAS2R39, TAS2R60, TASP1, TAT, TBC1D10C, TBC1D15, TBC1D17, TBC1D2, TBC1D22B, TBC1D23, TBC1D32, TBC1D7, TBC1D8, TBC1D9, TBC1D9B, TBCB, TBCC, TBCE, TBCEL, TBCK, TBL1X, TBL1Y, TCAF1, TCEAL8, TCF4, TCF7, TCF7L2, TCFL5, TCL1B, TCP11L1, TCTA, TDG, TEAD1, TEAD2, TECPR2, TERF2IP, TES, TEX14, TEX19, TEX29, TEX55, TFE3, TFG, TFIP11, TFPT, TGIF2, TGIF2-RAB5IF, THAP11, THAP2, THAP4, THAP5, THOC1, THOC6, THRSP, THUMPD1, TIAM2, TIMM17B, TIMM22, TIMM50, TIMMDC1, TINAGL1, TIPARP, TIPE3, TIPRL, TJP1, TJP2, TLCD3A, TLR10, TLX3, TM9SF3, TMBIM4, TMCC1, TMED10, TMED4, TMEM102, TMEM106B, TMEM11, TMEM119, TMEM120B, TMEM147, TMEM174, TMEM177, TMEM185B, TMEM187, TMEM192, TMEM196, TMEM198, TMEM200B, TMEM208, TMEM214, TMEM217, TMEM231, TMEM237, TMEM247, TMEM38A, TMEM39A, TMEM47, TMEM50A, TMEM62, TMEM63A, TMEM64, TMEM65, TMEM92, TMIGD3, TMPRSS9, TMTC4, TNC, TNFAIP3, TNFAIP6, TNFAIP8, TNFRSF21, TNFSF13B, TNPO1, TNS1, TNS4, TOB1, TOE1, TOM1, TOM1L1, TOM1L2, TOMM40L, TOPORS, TOX4, TPK1, TPST2, TPTEP2-CSNK1E, TRA2A, TRABD2B, TRAF1, TRAM2, TRAPPC1, TRIB1, TRIM17, TRIM28, TRIM34, TRIM5, TRIM52, TRIM6-TRIM34, TRIM66, TRIM67, TRMT10C, TRMT1L, TRMT44, TRMT6, TRPC1, TRPC4, TRPS1, TRUB1, TSACC, TSC22D1, TSC22D2, TSHR, TSLIG2, TSPAN15, TSPAN2, TSPAN33, TSPEAR, TSPYL1, TSSC4, TSSK3, TSSK6, TTC21A, TTC39C, TTI2, TUBGCP2, TULP3, TUT7, TXK, TXN, TXNL1, TYRO3, UAP1, UBA1, UBA3, UBAC1, UBASH3B, UBB, UBE2B, UBE2D3, UBE2H, UBE2K, UBE2Q1, UBE2V2, UBE4A, UBE4B, UBLCP1, UBOX5, UBQLN1, UBQLNL, UBXN2A, UBXN4, UFM1, UGP2, UGT1A1, ULBP1, ULBP2, ULBP3, UMPS, UNC13C, UPP1, UPP2, UQCR10, UQCRFS1, URI1, URM1, UROS, USP19, USP2, USP21, USP36, USP37, USP38, USP40, USP48, USP8, UTP15, VAC14, VAMP4, VAPA, VMA21, VPS26B, VPS33A, VPS33B, VPS35L, VPS37A, VPS41, VPS52, VRK3, VSNL1, VTI1A, VTI1B, VWA1, VWA7, WASF2, WBP2, WDHD1, WDR1, WDR12, WDR27, WDR33, WDR37, WDR4, WDR44, WDR45, WDR45B, WDR53, WDR59, WDR82, WDR89, WFDC3, WHRN, WIPF2, WIPI1, WNT11, WSB1, WWP2, XAB2, XPNPEP3, XPR1, XRCC1, XRCC2, XRCC4, YAP1, YARS1, YIF1B, YME1L1, YPEL3, YWHAH, YWHAQ, YY1AP1, ZBTB11, ZBTB21, ZBTB24, ZBTB37, ZBTB43, ZBTB49, ZBTB5, ZBTB7A, ZC3H10, ZC3H12A, ZC3H12C, ZC3H18, ZCCHC17, ZCWPW1, ZDHHC3, ZDHHC6, ZDHHC9, ZEB1, ZFAND5, ZFC3H1, ZFR2, ZFX, ZFY, ZHX3, ZKSCAN1, ZKSCAN8, ZMAT5, ZMIZ2, ZMYM2, ZMYM3, ZMYND10, ZMYND15, ZMYND8, ZNF133, ZNF165, ZNF18, ZNF19, ZNF200, ZNF227, ZNF280B, ZNF304, ZNF341, ZNF362, ZNF367, ZNF385A, ZNF394, ZNF428, ZNF451, ZNF501, ZNF507, ZNF511, ZNF532, ZNF550, ZNF554, ZNF577, ZNF608, ZNF622, ZNF648, ZNF704, ZNF711, ZNF75D, ZNF830, ZP4, ZPR1, ZXDC, ZYX, ZZEF1
